Paper: PMC7493641
Source: Rummagene, which extracts columns of genes from supplementary tables. Genes are given as human symbols even where the study used another organism, and not in the table's order.

Column: fgene-11-00992.nxml--Gene_symbol; fgene-11-00992.nxml--ENSG_ID
Caption: Class 5 Homeobox 1, and PCSK9 (Proprotein Convertase Subtilisin/Kexin Type 9) were listed in **Table 2**  Six RBPs significantly associated with the OS of BLCA patients in the training setENSG00000196924ENSG00000142798ENSG00000124942ENSG00000124279ENSG00000204531ENSG00000169174
Genes (6): AHNAK, FASTKD3, FLNA, HSPG2, PCSK9, POU5F1
